Source: Rummagene, which extracts columns of genes from supplementary tables. Genes are given as human symbols even where the study used another organism, and not in the table's order.

Genes (1426): AARS2, AATF, ABCA1, ABCA12, ABCA5, ABCB9, ABCC10, ABCD3, ABCD4, ABCF1, ABCG1, ABHD14B, ABHD16B, ABHD17A, ABHD18, ABI3, ABRAXAS1, ABRAXAS2, ACADM, ACADSB, ACAP3, ACAT1, ACBD3, ACBD6, ACMSD, ACOD1, ACOT11, ACP1, ACP2, ACR, ACRV1, ACTMAP, ADA, ADAD1, ADAD2, ADAM15, ADAM19, ADAMTS10, ADAMTS14, ADAMTS16, ADAMTS17, ADAMTS18, ADAMTS4, ADAMTS6, ADAMTS9, ADCK1, ADCY10, ADCY3, ADCYAP1R1, ADD1, ADGRF1, ADGRG1, ADGRL1, ADHFE1, ADORA1, ADRA1D, AFF2, AGPAT3, AGPAT4, AGR2, AGRN, AGTPBP1, AIP, AK7, AKAP10, AKAP8L, AKAP9, ALAS1, ALB, ALDH3A1, ALDOB, ALG2, ALKAL1, AMPD2, AMPD3, ANAPC1, ANGPTL4, ANK1, ANKLE1, ANKLE2, ANKRD16, ANKS3, ANPEP, ANXA1, ANXA7, AOAH, AP1G2, AP2A2, AP3B1, AP3D1, AP4E1, APBB1, APLP1, APLP2, APOB, ARHGAP21, ARHGAP27, ARHGAP35, ARHGEF10, ARHGEF11, ARHGEF15, ARHGEF17, ARHGEF25, ARHGEF28, ARID2, ARID5B, ARL14EP, ARL6IP4, ARSG, ARSI, ART1, ASAP2, ASAP3, ASB10, ASB17, ASIP, ASPG, ASPN, ASS1, ATAD2, ATG2A, ATG4B, ATL3, ATM, ATOSB, ATP2A3, ATP6V0A2, ATP6V1C2, ATP6V1D, ATP8A2, ATR, ATRNL1, AXDND1, AXIN2, AXL, AZIN2, B4GALT4, BACE2, BAG3, BAG5, BAIAP2, BAIAP2L1, BAIAP3, BAZ1A, BAZ1B, BAZ2A, BAZ2B, BBOF1, BCAM, BCAP31, BCAT1, BCKDK, BCL2L14, BCL9L, BCLAF1, BCOR, BEND7, BHLHE40, BICRAL, BIRC3, BLZF1, BMP5, BMPR1B, BNC1, BOD1L1, BOK, BRD10, BRD7, BRD8, BRINP1, BRPF3, BRWD3, BSN, BST1, BTAF1, BTD, BUB1B, C18orf21, C19orf67, C1orf185, C1orf94, C2CD3, C4orf36, C5orf15, C6, C6orf163, C7, C9, CA14, CA3, CA5A, CA7, CABIN1, CACNA1I, CAD, CALB2, CALHM5, CAMSAP1, CAMSAP3, CAND2, CAP2, CAPN10, CARD10, CARHSP1, CASKIN1, CASP7, CAVIN2, CBARP, CC2D1A, CCDC14, CCDC146, CCDC171, CCDC181, CCDC191, CCDC81, CCDC89, CCDC92, CCDC97, CCIN, CCNB1IP1, CCR10, CCR2, CCR7, CCR8, CCT5, CD163, CD180, CD19, CD200, CDADC1, CDC6, CDCA5, CDCP1, CDH1, CDH12, CDH18, CDH19, CDH4, CDH5, CDK15, CDK20, CDKN1A, CDON, CENPE, CEP104, CEP162, CEP164, CEP43, CEP57, CER1, CERK, CFAP100, CFAP126, CFAP20DC, CFAP410, CFAP43, CFAP57, CFAP69, CFAP70, CFP, CHAF1B, CHCT1, CHID1, CHPF2, CHRD, CHRNA2, CHRNA4, CHST12, CHST15, CHUK, CIB2, CIC, CIITA, CIMIP1, CIP2A, CIT, CIZ1, CKAP5, CKMT2, CLCC1, CLDN15, CLDN20, CLDN4, CLDND1, CLGN, CLIP4, CLSTN1, CMKLR1, CMPK2, CNNM1, CNNM4, CNTFR, CNTRL, COBL, COG3, COL12A1, COL14A1, COL17A1, COL1A2, COL24A1, COL27A1, COL4A2, COL4A4, COL4A6, COL6A6, COL8A1, COL9A1, COLEC10, COLGALT1, COMTD1, CORO1A, CPA1, CPAP, CPS1, CPT1A, CPT1B, CRAMP1, CREB3L1, CREBRF, CRHR2, CRIM1, CROCC, CRYBG1, CRYBG2, CRYGC, CSF3R, CSMD2, CTDP1, CTH, CTSH, CTSO, CTSZ, CWF19L1, CXXC1, CYP27A1, CYP27B1, CYP7A1, CYTH4, DAGLB, DAPK1, DAPP1, DBT, DCHS1, DCLK2, DCPH1, DDX1, DDX21, DDX4, DDX54, DDX55, DDX56, DENND4A, DENND4B, DGCR8, DGKQ, DHCR7, DHRS7B, DHX37, DHX57, DHX9, DIDO1, DISP1, DISP2, DLK2, DLL1, DMBT1, DMP1, DMRT3, DNAI1, DNAI7, DNAJC16, DNAJC6, DNASE1L3, DNER, DNM3, DOCK2, DOP1B, DPEP1, DPH7, DPP4, DRC4, DRC7, DRC9, DRD1, DRP2, DSC2, DSCC1, DSE, DSG3, DSN1, DSP, DTNB, DUOX2, DUSP18, DYNC1I1, DYNC2LI1, DYRK2, DZIP1, E2F1, E2F7, E4F1, EARS2, EFHB, EFS, EGFLAM, EGFR, EHMT1, EIF2AK3, EIF2AK4, EIF3B, EIF4E2, EIF4G1, EIF4G3, EIF5B, ELAPOR1, ELF5, ELL2, ELMO3, EMD, ENDOD1, ENPEP, ENPP4, ENPP7, EOGT, EPG5, EPHA1, EPHA4, EPHB4, EPRS1, EPS8L3, EPYC, ERAL1, ERCC6, ERO1A, ERP44, ESF1, ESYT2, ETS2, EVC, EVC2, EVPL, EXO1, F11R, F13A1, F8, F9, FAM114A1, FAM114A2, FAM117A, FAM13A, FAM151B, FAM171A1, FAM184A, FAM193A, FAM78A, FANK1, FASN, FAT2, FAXDC2, FBXO24, FBXO31, FBXO6, FBXW9, FCHO1, FCHSD1, FCSK, FDXR, FER1L6, FERMT1, FERMT3, FGD4, FGF5, FGR, FHIT, FITM1, FKBP4, FLVCR2, FMNL1, FNBP1L, FNDC3A, FNDC8, FOS, FOXJ1, FOXN1, FOXN2, FOXO1, FRAS1, FREM2, FRS2, FRS3, FRYL, FSCN2, FSCN3, FYB1, FYCO1, FZD6, GABRA6, GAL3ST4, GALNT11, GALNTL5, GALR1, GAMT, GANC, GARNL3, GAS2L3, GBA2, GBE1, GBGT1, GCM1, GCNT1, GDF10, GDPD3, GEMIN4, GIGYF1, GINS4, GIPR, GLE1, GLI1, GLIS1, GLIS3, GLT1D1, GNA12, GNB1L, GNL1, GNL3L, GOLGA3, GOLGB1, GOLIM4, GPAT4, GPATCH3, GPATCH4, GPATCH8, GPC5, GPD1, GPR151, GPR153, GPR156, GPR55, GPR63, GPRASP2, GPRC5C, GRAMD1A, GRB7, GRIN3A, GRN, GSTO2, GTF2F1, GTF3C5, GTPBP2, GTPBP3, GUCY1A1, GYG1, H6PD, HAAO, HABP2, HAL, HAPLN4, HAUS3, HBEGF, HCCS, HDAC6, HDLBP, HECW2, HELZ, HERPUD1, HESX1, HGS, HHIPL1, HIBCH, HOOK1, HORMAD1, HPS1, HSF5, HSP90B1, HSPA12A, HSPG2, HTR3B, HTT, HUNK, HYAL2, HYCC1, HYLS1, IDH1, IDO1, IFIH1, IFT57, IGF2R, IGHMBP2, IGSF10, IGSF9B, IKZF1, IL12RB2, IL1A, IL21R, IL33, INHA, INHBC, INPP5D, INSYN1, INTS1, INTS15, IPO8, IQUB, IRAG1, IRAK3, IRF8, ITGA11, ITGA2, ITGA2B, ITGA6, ITGA7, ITIH5, ITPK1, IYD, IZUMO1R, JADE1, JAK3, JAM2, JOSD1, KANSL1, KAT2B, KCNA10, KCNA4, KCNA6, KCNAB3, KCNF1, KCNH3, KCNMB1, KCNT2, KCNU1, KDM5A, KIF11, KIF20B, KIF22, KIF23, KIF27, KIF2C, KIF9, KIFBP, KIRREL1, KIRREL3, KL, KLF11, KLHDC7A, KMO, KMT2C, KNDC1, KRI1, KRT14, KRT19, KRT4, L1CAM, L3HYPDH, L3MBTL3, LAMA1, LAMA3, LAMA4, LAMB1, LAMB3, LANCL2, LAPTM5, LBR, LCLAT1, LCT, LDLR, LENG8, LEPR, LGALS3BP, LGMN, LIFR, LIG1, LIG4, LINGO4, LIPG, LIPH, LIPT1, LLGL1, LMBRD1, LMF1, LMTK2, LNPK, LNX1, LONP1, LPGAT1, LRAT, LRBA, LRCH1, LRFN4, LRP2BP, LRRC18, LRRC23, LRRC52, LSG1, LTBP2, LXN, LYPD5, LYPLA1, M1AP, M6PR, MAFB, MAGEB18, MAK, MAMDC2, MAOB, MAP1A, MAP1B, MAP3K14, MAP3K20, MAP3K9, MAP4K1, MAP6, MAP7, MAPK4, MARF1, MASP1, MAST4, MATN2, MBD4, MBOAT1, MBOAT2, MCFD2, MCM10, MCM3AP, MCOLN3, MDC1, MDFIC, MED23, MED25, MEIG1, MELTF, MEP1B, METTL4, MFHAS1, MFSD8, MKNK1, MLC1, MLH1, MLLT1, MLLT10, MLLT6, MLXIPL, MMP14, MMP28, MMRN2, MMS22L, MOGAT2, MOV10L1, MPDU1, MPDZ, MPHOSPH9, MPP1, MREG, MRGPRF, MRM2, MROH2B, MRPL3, MRPL52, MRPS5, MSN, MST1, MTBP, MTERF2, MTG2, MTHFD1, MTHFD1L, MTHFR, MTIF2, MTTP, MTUS1, MXRA8, MYBPC2, MYBPH, MYCBP2, MYH3, MYH9, MYL7, MYO10, MYO15B, MYO18B, MYO1H, MYOF, MYOM1, MYOM2, MYOM3, MYRIP, MYT1, NADK, NASP, NAT10, NBAS, NCAPD3, NCAPG2, NCF1, NCKAP5, NCOA5, NDC80, NDUFB4, NECTIN1, NEIL1, NELFE, NFAT5, NFATC2IP, NFE2L2, NFKBIB, NFKBIL1, NFX1, NID2, NIN, NINL, NIPSNAP2, NKPD1, NLE1, NLRP3, NME7, NMRK1, NNT, NOC2L, NOL10, NOLC1, NOS2, NOS3, NOTCH2, NOTCH3, NOTCH4, NPAT, NPHP4, NR0B2, NR4A1, NRCAM, NRDE2, NSD2, NSMCE4A, NTNG2, NTS, NUBP2, NUDT14, NUP155, NUP160, NUP210, NUP37, NUTM1, NYAP2, OCIAD1, OCRL, ODR4, OGDHL, OLA1, OPLAH, ORC3, OSGIN1, OSMR, OTOL1, OVCH2, OVGP1, PACRGL, PACSIN1, PADI2, PAH, PAK1IP1, PAK4, PALD1, PAMR1, PAN3, PANK4, PANX3, PAQR5, PARK7, PARP2, PASK, PCCA, PCDH12, PCED1B, PCM1, PCSK1, PCYT1A, PCYT2, PDCL, PDE3B, PDLIM5, PEAK1, PEF1, PENK, PER1, PEX1, PEX11G, PFAS, PGD, PGLYRP2, PHACTR1, PHACTR2, PHACTR3, PHF24, PHLDB1, PHOSPHO2, PHRF1, PHTF1, PIAS1, PID1, PIDD1, PIGG, PIGH, PIK3C2A, PIK3C2B, PIKFYVE, PIM2, PIP5K1A, PIP5K1C, PITPNM1, PITRM1, PITX3, PIWIL2, PIWIL4, PKD2, PKHD1L1, PKLR, PKMYT1, PKN1, PKN3, PLA2G12B, PLA2G6, PLA2G7, PLAAT5, PLCB2, PLCE1, PLCL2, PLD2, PLEK2, PLEKHA6, PLEKHA7, PLEKHG4, PLEKHG6, PLEKHH1, PLOD1, PLOD2, PLPP1, PLPPR1, PLSCR3, PLTP, PLXDC1, PLXNB2, PNKP, PNLDC1, PNLIP, PNMA2, POFUT2, POLE, POLK, POLR1A, POLR1H, POLR3G, POPDC1, POPDC2, POSTN, PPARA, PPEF1, PPL, PPM1J, PPM1K, PPP1R13B, PPP1R13L, PPP1R14A, PPP1R16A, PPP1R16B, PPP2R5D, PPP6R1, PRAG1, PRC1, PRDM10, PRDM16, PRF1, PRKD1, PRKD3, PRKG2, PROKR1, PROX2, PRPF40B, PRPF6, PRR11, PRRC2A, PRXL2A, PRXL2C, PSME4, PSMF1, PTBP3, PTCD2, PTDSS1, PTGDR, PTPDC1, PTPN12, PTPN13, PTPRC, PTPRJ, PTPRN, PTPRQ, PTPRU, PWWP2A, PXDN, PYGL, PYGM, PYROXD2, QNG1, QRICH2, QSER1, RAB17, RAB26, RAB34, RAB3GAP2, RAB44, RABEPK, RABGGTA, RADX, RAI14, RALGAPA2, RALY, RANBP2, RAPGEF1, RAPH1, RARS1, RASGEF1A, RASGEF1C, RASGRF2, RASSF10, RB1CC1, RBBP8, RBL2, RBM19, RCL1, RDH11, RDH12, RDH14, RECQL5, REN, RETSAT, REV1, REV3L, REXO2, REXO4, RFTN2, RFWD3, RFX2, RGR, RGS11, RGS9BP, RHAG, RIMBP2, RIOK1, RMC1, RMDN3, RNF151, RNF17, RNF20, RNF4, RO60, ROCK2, RORB, ROS1, RP2, RPA1, RPGR, RPP40, RS1, RSAD2, RTKN, RTKN2, RTN3, RTTN, RUFY2, RWDD2B, RXFP2, S100G, SAC3D1, SACK1E, SACK1G, SALL2, SAMD4A, SAMM50, SAMTOR, SAP30BP, SARDH, SART3, SASS6, SBF1, SCAMP3, SCARA3, SCFD1, SCN11A, SCN4B, SCNN1G, SDF2L1, SDK1, SDR42E1, SDR9C7, SEC14L1, SEC16A, SEC16B, SEC24B, SEMA4A, SEMA4B, SEMA4F, SENP1, SERINC2, SETD6, SETDB1, SETX, SFTPC, SGCG, SGIP1, SGSM1, SH3TC1, SHANK2, SHTN1, SIPA1L1, SIRT3, SKIC3, SLC12A2, SLC13A1, SLC13A4, SLC15A1, SLC15A2, SLC16A6, SLC16A9, SLC17A1, SLC17A9, SLC18A1, SLC1A1, SLC22A23, SLC22A3, SLC22A6, SLC23A2, SLC24A1, SLC24A4, SLC25A24, SLC25A39, SLC27A1, SLC27A2, SLC2A1, SLC30A8, SLC32A1, SLC34A1, SLC35B4, SLC35F6, SLC36A2, SLC41A3, SLC4A4, SLC4A7, SLC4A8, SLC5A7, SLC5A8, SLC6A12, SLC6A14, SLCO4C1, SLIT1, SLIT2, SLITRK5, SMC1B, SMC5, SMCO1, SMPDL3A, SMYD1, SMYD4, SNAPC4, SNCAIP, SNX29, SOAT2, SORL1, SP7, SPAG17, SPATA16, SPATA18, SPATS1, SPATS2L, SPEF1, SPG11, SPHK1, SPMAP1, SPNS3, SPOCD1, SPOCK3, SPRY1, SPRYD4, SPTAN1, SPTBN1, SRBD1, SRCIN1, SRP68, SS18L1, SSX2IP, ST7L, STAB2, STAT6, STAU1, STEAP2, STK11, STK33, STK36, STN1, SUGP2, SURF1, SV2C, SVEP1, SVOPL, SWSAP1, SYNM, SYT4, SYTL5, SZT2, TAT, TATDN1, TBATA, TBC1D10C, TBC1D20, TBC1D31, TBC1D32, TBC1D9B, TBCD, TBCE, TBL3, TBX4, TBXT, TCEA2, TCEAL1, TCF25, TCHP, TCIM, TCTN3, TDO2, TDP2, TDRD12, TDRD6, TDRD7, TDRD9, TEKT5, TENM3, TEP1, TESMIN, TEX11, TEX14, TEX36, TFG, TG, TGM2, TGM3, THADA, THAP1, THBS2, THBS4, THNSL2, TIAM1, TIFAB, TIGD4, TIMM17A, TIMMDC1, TIMP2, TINAG, TJP3, TLE2, TLR3, TLR4, TLR6, TM2D3, TMC5, TMEM11, TMEM120B, TMEM126B, TMEM131, TMEM132D, TMEM171, TMEM201, TMEM214, TMEM218, TMEM234, TMEM242, TMEM268, TMEM63A, TMEM67, TMPRSS11D, TMPRSS15, TMTC1, TMTC3, TMX1, TNFAIP2, TNFSF13B, TNIP2, TNIP3, TNK1, TNNT1, TNR, TNRC18, TOP2A, TOP2B, TOPAZ1, TOPBP1, TOPORS, TOR3A, TOX3, TP53, TP53BP2, TPCN2, TPP1, TRAF3IP2, TRAK2, TRAM2, TRANK1, TRAPPC11, TRAPPC12, TRAPPC9, TRIM21, TRIM25, TRIM32, TRIM42, TRIP10, TRIP13, TRMT11, TRMT5, TRMT9B, TRMU, TRPC3, TRPM7, TRPM8, TRPV4, TSC1, TSC22D4, TSHR, TSHZ1, TSPAN33, TTC21A, TTC21B, TTC27, TTI1, TTI2, TUBD1, TUBGCP2, TUBGCP6, TXNDC12, TXNDC9, TXNRD2, TYK2, UBA1, UBAC1, UBAP1, UBASH3B, UBE3C, UBR3, UBXN2A, UFSP2, UGGT1, ULK2, UNC13B, UNC79, UNG, UQCRFS1, UQCRQ, URB1, URGCP, USHBP1, USP11, USP16, USP19, USP28, USP42, USP43, USP44, USP50, USP54, UTP20, VARS1, VARS2, VCAM1, VDR, VEGFC, VIPR1, VPS13A, VPS37C, VPS4B, VPS9D1, VSIG10, VSIR, VTN, VWA5B2, VWCE, VWF, WDCP, WDFY3, WDFY4, WDR43, WDR62, WDR7, WDR73, WDR83, WDR90, WIPI1, WIPI2, WNT8A, WNT8B, WRN, WWC1, XDH, XKRX, XPNPEP2, XPO6, XRRA1, YIF1A, YIPF2, YIPF7, ZBTB2, ZBTB7C, ZC3H13, ZC3H3, ZC3H6, ZCCHC2, ZCCHC8, ZFHX3, ZFPL1, ZFYVE1, ZG16, ZGPAT, ZMPSTE24, ZNF236, ZNF276, ZNF423, ZNF462, ZNF608, ZNF655, ZNF831, ZNFX1, ZRANB3
Column: mmc13.xlsx-Table_S12-Unnamed_13

Genes (233): ABCB11, ABCB8, ACAD8, ACOT11, ACTN3, ADAM22, ADAMTS2, ADARB1, AGBL5, AGPAT3, AKAP11, ALDH3A2, ALDOB, ANAPC1, ANKEF1, ARL6IP5, BMP1, BNIPL, BRD1, BRMS1L, BUB1, C1QB, CACNG6, CAMK1, CASTOR1, CCDC71, CDC42BPG, CDH13, CDK18, CELSR2, CFAP52, CHRNA4, CIP2A, CNDP2, CNNM4, COG6, COL3A1, COL4A1, COL4A5, COMMD10, COPB1, COQ8A, CPXM1, CREB3L1, CSRNP1, CUEDC1, DCHS1, DCTN1, DDI1, DDX49, DEF8, DEPDC5, DHX9, DMRT3, DNAJC13, DNASE1L3, DOCK10, DPEP1, DPP9, DSEL, DTNB, DYM, ELAPOR1, EPB41L3, EPG5, EPS15, EZR, FAM184A, FAM20C, FARP1, FAT4, FBXL16, FLT4, FNIP1, FOCAD, FRMD4B, FSD1L, GAA, GABPB2, GARS1, GDF2, GIPC1, GLDC, GLIS1, GNAO1, GPR180, GRAP2, GTPBP3, GTPBP4, HINFP, HMGCR, HOMER3, HSPA9, HSPBAP1, HTRA2, ICA1L, ICAM5, IKZF5, IL21R, ING5, JAKMIP3, KCNN4, KCNQ2, KIF18B, KIF1B, KIF9, KLHL12, KLHL6, KTN1, L1CAM, LDHD, LDLR, LENG8, LGALS12, LMAN2L, LRGUK, LTBP2, LUZP1, MAGEB18, MASTL, MED13, MGAT5, MMS19, MPHOSPH6, MPL, MPP3, MRPS12, MTFR1L, MVD, MYRF, MYT1, NAGA, NCBP3, NCOA2, NDUFA10, NHEJ1, NLRX1, NMNAT1, NOC2L, NPY1R, NTF3, NTSR1, NUP205, NUP210, NWD2, OVCA2, PATL1, PCGF1, PCNX3, PDE7A, PDXDC1, PENK, PEPD, PFKM, PFN2, PGAP3, PGBD5, PHTF2, PIGT, PIK3AP1, PIK3C2B, PLCB2, PLEKHG4, PLTP, PLXDC1, POLE, PPP1R14D, PRDM16, PSMD13, PTGDR, PUS3, PYM1, RABEP2, RAG2, RAP1GAP2, RBM15, RC3H1, RECK, RFX2, RIPK4, RNASEH2A, RNF144A, RPRD2, SALL3, SAMD8, SAMHD1, SDK2, SLC12A3, SLC43A2, SMARCA4, SMC1B, SMG5, SNCAIP, SPATC1L, SPTA1, STK36, SULT1B1, SVEP1, SYT6, TBC1D32, TBC1D9B, TDG, TEAD2, TENM2, TESK1, TFCP2L1, TJP2, TMCC1, TMEM106C, TMEM131, TMEM175, TMEM212, TMEM62, TMPRSS12, TOMM40L, TRAPPC9, TSHZ3, TTLL12, USP50, VIPR2, VWA5B2, WASL, WDR35, XPC, ZC3H6, ZCCHC2, ZFAND3, ZMYND10, ZNF236, ZNF276, ZNF423, ZNF689, ZUP1
Column: mmc13.xlsx-Table_S12-Unnamed_15

Genes (232): ABCB11, ABCB8, ACAD8, ACOT11, ACTN3, ADAM22, ADAMTS2, ADARB1, AGBL5, AGPAT3, AKAP11, ALDH3A2, ALDOB, ANAPC1, ANKEF1, ARL6IP5, BMP1, BNIPL, BRD1, BRMS1L, BUB1, C1QB, CACNG6, CAMK1, CASTOR1, CCDC71, CDC42BPG, CDH13, CDK18, CELSR2, CFAP52, CHRNA4, CIP2A, CNDP2, CNNM4, COG6, COL3A1, COL4A1, COL4A5, COMMD10, COPB1, COQ8A, CPXM1, CREB3L1, CSRNP1, CUEDC1, DCHS1, DCTN1, DDI1, DDX49, DEF8, DEPDC5, DHX9, DMRT3, DNAJC13, DNASE1L3, DOCK10, DPEP1, DPP9, DSEL, DTNB, DYM, ELAPOR1, EPB41L3, EPG5, EPS15, EZR, FAM184A, FAM20C, FARP1, FAT4, FBXL16, FLT4, FNIP1, FOCAD, FRMD4B, FSD1L, GAA, GABPB2, GDF2, GIPC1, GLDC, GLIS1, GNAO1, GPR180, GRAP2, GTPBP3, GTPBP4, HINFP, HMGCR, HOMER3, HSPA9, HSPBAP1, HTRA2, ICA1L, ICAM5, IKZF5, IL21R, ING5, JAKMIP3, KCNN4, KCNQ2, KIF18B, KIF1B, KIF9, KLHL12, KLHL6, KTN1, L1CAM, LDHD, LDLR, LENG8, LGALS12, LMAN2L, LRGUK, LTBP2, LUZP1, MAGEB18, MASTL, MED13, MGAT5, MMS19, MPHOSPH6, MPL, MPP3, MRPS12, MTFR1L, MVD, MYRF, MYT1, NAGA, NCBP3, NCOA2, NDUFA10, NHEJ1, NLRX1, NMNAT1, NOC2L, NPY1R, NTF3, NTSR1, NUP205, NUP210, NWD2, OVCA2, PATL1, PCGF1, PCNX3, PDE7A, PDXDC1, PENK, PEPD, PFKM, PFN2, PGAP3, PGBD5, PHTF2, PIGT, PIK3AP1, PIK3C2B, PLCB2, PLEKHG4, PLTP, PLXDC1, POLE, PPP1R14D, PRDM16, PSMD13, PTGDR, PUS3, PYM1, RABEP2, RAG2, RAP1GAP2, RBM15, RC3H1, RECK, RFX2, RIPK4, RNASEH2A, RNF144A, RPRD2, SALL3, SAMD8, SAMHD1, SDK2, SLC12A3, SLC43A2, SMARCA4, SMC1B, SMG5, SNCAIP, SPATC1L, SPTA1, STK36, SULT1B1, SVEP1, SYT6, TBC1D32, TBC1D9B, TDG, TEAD2, TENM2, TESK1, TFCP2L1, TJP2, TMCC1, TMEM106C, TMEM131, TMEM175, TMEM212, TMEM62, TMPRSS12, TOMM40L, TRAPPC9, TSHZ3, TTLL12, USP50, VIPR2, VWA5B2, WASL, WDR35, XPC, ZC3H6, ZCCHC2, ZFAND3, ZMYND10, ZNF236, ZNF276, ZNF423, ZNF689, ZUP1
Column: mmc13.xlsx-Table_S12-Unnamed_16

Genes (104): ALDH7A1, ATP2B2, ATP6V0A4, ATP6V1B1, BARHL1, CACNA1D, CASP3, CCDC50, CDH23, CDKN1B, CEACAM16, CHRNA9, CHRNB2, CLIC5, CLRN1, CNTN5, COCH, COL11A1, COL11A2, COL2A1, COL4A3, CRYM, DCDC2, DIAPH1, DNM1, EML2, ESPN, EYA1, FGFR1, GABRB2, GJB2, GJB6, GRXCR1, GRXCR2, HEXB, HOMER2, HOXA1, HPN, ICAM1, KCNQ1, KCNQ4, KIT, LHFPL5, LOXHD1, LRIG1, LRIG2, LRP2, MARVELD2, MBP, MKKS, MYO15A, MYO1A, MYO3A, MYO3B, MYO6, MYO7A, NAV2, NDP, NDUFB9, NHERF1, NIPBL, OTOA, OTOF, OTOG, OTOR, OTOS, P2RX2, PAX3, PCDH15, PGAP1, PJVK, POU4F2, POU4F3, ROR1, RPL38, SIX1, SLC17A8, SLC1A3, SLC26A4, SLC26A5, SLC52A3, SLITRK6, SOBP, SOD1, SPRY2, SRRM4, TECTA, TFAP2A, THRB, TIMM10, TIMM8B, TIMM9, TMC1, TMIE, TMPRSS3, TPRN, TSPEAR, TUB, UCN, USH1C, USH1G, WDR1, WFS1, ZNF354A
Column: mmc2.xlsx-Table_S1-Table_S1_Information_of_104_hearing-related_genes_from_the_Gene_Ontology_GO_database_Related_to_Figure_1; mmc2.xlsx-Table_S1-Unnamed_1
Caption: the remaining 11,041 nonhearing genes between dolphin (branch I) and the LCAB (branch III) (**Tables S1**)  Table S1. Information of 104 hearing-related genes from the Gene Ontology (GO) database, related to Figure 1

Genes (836): AASDH, ABCA12, ABCB11, ABLIM2, ACAD9, ACAN, ACD, ACR, ACRBP, ACSBG1, ADAMTS19, ADAR, ADCK5, ADCY10, ADD3, ADGRE1, ADGRF5, ADRB2, AGRN, AGRP, AK5, AK8, AKAP1, AKAP11, AKAP12, AKAP13, AKAP9, AKIP1, AKIRIN1, ALAS1, ALG8, AMIGO3, AMT, ANXA7, APLF, APLP1, APOB, APOBEC1, APOBEC2, ARAP3, ARHGAP18, ARHGAP25, ARHGAP32, ARHGAP9, ARHGEF16, ARHGEF28, ARHGEF37, ARMC3, ARPC1B, ARRDC5, ASB16, ASXL1, ASXL2, ASZ1, ATAD2, ATAD5, ATF4, ATF7IP2, ATM, ATP4B, ATP7B, ATXN7L1, AXDND1, BAG5, BANK1, BBOF1, BCAM, BEST2, BFSP1, BICDL2, BLM, BMAL2, BNC1, BNIP5, BRICD5, BST1, BTBD16, BTN1A1, BUB1, C10orf71, C11orf42, C19orf38, C1orf116, C1orf198, C1orf210, C5, C5orf15, C6orf163, C7orf57, C9, CACNA1G, CACNA1I, CAGE1, CAMSAP1, CARD11, CARD14, CASP8AP2, CCDC125, CCDC152, CCDC178, CCDC40, CCDC66, CCDC73, CCDC77, CCDC89, CCNA2, CCNF, CCR7, CD151, CD163, CD164, CD19, CD22, CD248, CD300LG, CD34, CD37, CD3D, CD47, CD72, CD84, CD93, CDH17, CDHR2, CDK7, CDRT4, CEBPZ, CENPC, CENPH, CENPM, CEP131, CEP162, CEP290, CEP68, CEP70, CEP85L, CEP89, CERKL, CFAP100, CFAP44, CFAP53, CGN, CHDH, CHID1, CHODL, CKAP2L, CLCN6, CLDN20, CLEC1B, CMSS1, CNOT12, CNTFR, COL15A1, COL18A1, COL24A1, COL27A1, COL4A2, COL4A5, COL6A6, COL8A2, CPA6, CRACDL, CRAMP1, CROCC, CSF1, CTC1, CTHRC1, CTNS, CTRC, CTSZ, CXCR3, CYB5R1, CYBA, CYP1A1, CYP2R1, CYP4V2, CYP7A1, CYSTM1, DAB2, DAPK1, DAPP1, DAXX, DCAF6, DCHS2, DDX54, DDX60, DHRS7C, DISP3, DLEC1, DMBT1, DMP1, DNAAF11, DNAAF8, DNASE1L3, DNER, DNMBP, DOP1B, DPH1, DRC2, DRC3, DRC5, DSC3, DUOX2, DUSP10, E2F7, EARS2, EFCAB5, EFCAB6, EGR2, EHBP1L1, EIF2AK2, ELANE, ELAPOR1, ELN, ELP4, EMILIN3, ENTHD1, ENTREP1, EPG5, EPHX1, EPS8L1, EPS8L3, ERCC2, ERI2, ERMP1, ESR1, ETAA1, ETNPPL, EXTL1, F3, F8, FAM135A, FAM13A, FAM151A, FAM161A, FAM162B, FAM193A, FAM221A, FAM3D, FANCA, FAT2, FBXW8, FCHSD1, FER1L6, FGB, FGD6, FHL5, FIGLA, FIRRM, FLT1, FMO3, FNDC7, FOXRED1, FOXRED2, FRAS1, FREM1, FREM2, FSAF1, FYB1, FYCO1, G2E3, GALNT5, GALR1, GAS2L1, GAS2L2, GBE1, GBGT1, GCC2, GCFC2, GCM2, GDF15, GDPD5, GEN1, GGA1, GK5, GLI2, GLI3, GLP2R, GM2A, GMNC, GOLGA4, GOLM1, GPBP1L1, GPC1, GPNMB, GPR156, GPR39, GPR50, GRAMD1B, GRIN3A, GRK6, GRM6, GSTO2, GTPBP3, GUCA2B, GUCY2C, H1-8, HABP2, HASPIN, HAUS5, HAVCR2, HEG1, HMMR, HNRNPUL1, HSD17B1, HSD17B13, HSD17B7, HTR7, IBSP, ICE1, IFIH1, IGF2R, IGSF9, IHO1, IL10, IL10RA, IL12B, IL12RB2, IL13RA1, IL17RC, IL19, IL1A, IL1B, IL21R, IL36RN, IL5RA, IL7, INCA1, ING5, INPP5E, INPP5J, INPP5K, INTS1, IP6K3, IQCB1, IQCN, IQGAP1, IQGAP2, IRAK1, IRAK4, ITFG1, ITGA2B, ITGA7, ITGAE, ITPKB, ITPRIPL1, ITSN2, JCAD, JPH3, KANK1, KANSL1L, KCNN4, KEL, KIAA0408, KIAA0753, KIAA1671, KIAA1958, KIF24, KIF27, KIRREL1, KLF17, KLF4, KLHDC7A, KLHDC9, KPNA7, KRT13, KRT17, KRT19, KRT36, KRT78, KRT80, KRT84, KY, L3MBTL3, LAMA1, LAMB1, LAMC3, LAMP5, LANCL1, LARP1B, LAT, LCT, LCTL, LGSN, LINGO4, LIPA, LIPH, LONRF3, LPIN3, LRGUK, LRP1, LRRC15, LRRC23, LRRC34, LRRC8E, LRRFIP1, LRRIQ4, LRRN4, LSG1, LSS, LYL1, LYST, LYZL4, MAGEB18, MAMDC4, MAN2C1, MANSC4, MAP1B, MAP2, MAP3K5, MARCHF10, MAST4, MASTL, MATCAP1, MBD3, MBD6, MCC, MCM10, MCM3AP, MCM8, MCOLN3, MDM4, MEIOC, MGST1, MICAL2, MIDN, MIEN1, MLLT10, MMAA, MMP27, MOCOS, MOV10, MOV10L1, MPP7, MROH2B, MRPL47, MRPS2, MRPS5, MS4A1, MSANTD2, MSH2, MSH6, MTBP, MTTP, MYBPC2, MYCBPAP, MYH3, MYO18B, MYO1H, MYO5C, MYOM1, MYRIP, MYT1, N4BP3, NANOS3, NBEAL2, NCAPG, NCAPH, NCMAP, NCR1, NCSTN, NDC80, NDUFS5, NELFE, NETO1, NGF, NID2, NIN, NIPAL2, NLRC3, NLRP3, NMRK1, NOL8, NOP2, NOTCH2, NPFFR2, NPHP4, NPY1R, NRK, NSG1, NT5E, NTRK2, NUDT18, NUDT2, NUP155, NUP42, NUSAP1, OCA2, OCLN, ODF2L, OFD1, OGFR, OLFML2B, OPRK1, OSBPL11, OSBPL3, OSER1, P3H2, PAH, PAK1IP1, PALD1, PANX3, PARD3, PARP14, PCSK4, PDPN, PDZD2, PERM1, PES1, PEX2, PFAS, PGC, PGD, PGLYRP2, PHF20L1, PHF3, PHLDB1, PHLPP2, PHRF1, PIGQ, PIGR, PIK3R5, PIK3R6, PIMREG, PITPNM1, PKP2, PLA1A, PLA2G3, PLA2G4D, PLA2G4E, PLA2G4F, PLA2G7, PLAC8, PLAUR, PLBD1, PLCE1, PLCH1, PLCZ1, PLEKHA7, PLEKHB1, PLEKHG6, PLEKHH1, PLXNC1, PMFBP1, PODXL2, POLL, POLN, POLR1A, PON2, PPL, PPP1R15B, PPP1R16A, PPP1R3A, PPP1R3F, PPP6R2, PPWD1, PRDM14, PRDM16, PRMT9, PROM2, PRR14L, PRRT3, PRSS36, PSD2, PTCD3, PTHLH, PTK2, PTPDC1, PTPN1, PTPN22, PTPRZ1, PURG, PUS3, PYGL, QSOX1, RADX, RANBP2, RARRES2, RASAL2, RB1CC1, RELCH, RET, REV3L, RFTN1, RFX7, RGS12, RGS18, RGS22, RGS9BP, RHBDD1, RIF1, RIMBP2, RIMKLA, RIOX2, RIPOR1, RITA1, RMDN1, RNASEL, RNF157, RNF17, RNF216, ROBO4, RP1L1, RPAIN, RPAP1, RPGR, RPGRIP1, RPRD2, RRP12, RTF2, RUBCN, RUFY4, RXFP2, SACK1G, SAMD14, SAXO1, SCAF1, SCARF2, SCN10A, SCN4A, SCN8A, SCNN1B, SCNN1G, SCRN3, SCYL3, SDF4, SDHA, SDHC, SDK1, SEC16A, SEC16B, SECISBP2, SEMA4A, SEMA4B, SEMA7A, SERPINA7, SERPINH1, SETD2, SETX, SGCD, SGSH, SH2D4A, SH3RF2, SHANK2, SHBG, SHOC1, SHROOM1, SHROOM3, SHROOM4, SKAP1, SLA2, SLC11A2, SLC12A8, SLC15A1, SLC15A4, SLC17A1, SLC1A1, SLC22A16, SLC24A1, SLC29A2, SLC35F3, SLC36A4, SLC39A1, SLC44A5, SLC46A2, SLC4A11, SLC5A10, SLC5A11, SLC66A3, SLC6A17, SLC6A3, SLC75A1, SLC7A1, SLC9C1, SLCO4C1, SLFNL1, SLK, SLX4, SMARCAL1, SMC6, SMPD1, SMTNL1, SNTA1, SNTG1, SOAT2, SORL1, SP2, SPAG17, SPART, SPATA18, SPATA6L, SPATC1, SPHKAP, SPIRE2, SPRTN, SRL, SRPX2, SSH1, SSH3, SSPN, ST14, STAB2, STAP2, STARD7, STAT6, STAU1, STXBP2, SUMF2, SYBU, SYCP1, SYCP2L, SYDE2, SYNJ2, SYNRG, SYT14, TADA2A, TAF1C, TAF2, TAMM41, TANC1, TAPBPL, TBC1D16, TBC1D9B, TCF3, TDRD1, TDRD6, TDRP, TEP1, TERB2, TERF1, TET2, TEX14, TG, TGFBI, THBD, THBS4, TINAG, TLR3, TM2D2, TMEM129, TMEM144, TMEM154, TMEM176B, TMEM236, TMEM247, TMEM54, TMEM63A, TMPRSS11D, TMPRSS12, TMPRSS13, TMPRSS7, TNC, TNIP2, TNRC6C, TOP3A, TOPAZ1, TOPBP1, TOR1AIP2, TP53, TP53BP1, TPX2, TRAF3IP3, TRAM1L1, TRIM29, TRIM42, TRIM66, TRIP6, TRMT44, TRPM6, TRPV5, TRPV6, TSC22D1, TSLIG3C, TSNAXIP1, TTBK1, TTC21B, TTC6, TTF1, TTF2, TUBGCP6, TUT7, UBAC1, UBASH3A, UBE2U, UBXN11, UNC45A, UNC5CL, UNC79, UPF3A, UPK3A, URB1, USP1, USP36, USP42, UTP6, VCAN, VILL, VIPR1, VPS13C, VRK2, VSIG1, WASHC1, WDR25, WDR36, WDR6, WDR7, WDR73, WDR86, WDR90, ZBBX, ZBED8, ZBTB49, ZC2HC1C, ZC3H6, ZC3HAV1, ZFC3H1, ZFYVE26, ZFYVE28, ZMAT1, ZNF235, ZNF316, ZNF398, ZNF407, ZNF445, ZNF473, ZNF483, ZNF512B, ZNF516, ZNF518A, ZNF526, ZNF541, ZNF646, ZNF750, ZNF777, ZNF804B, ZPBP
Column: mmc10.xlsx-Table_S9-Table_S9_Divergent_sites_in_nonhearing_genes_between_different_branches_across_27_mammals_the_maximum_parsimony_method_Related_to_Figure_1; mmc10.xlsx-Table_S9-Unnamed_1
Caption: between different branches across 27 mammals the maximum parsimony method, related to Figure 1, **Table S9. Divergent sites in nonhearing genes between different branches across 27 mammals the maximum parsimony method, related to Figure 1**  Table S9. Divergent sites in nonhearing genes between different branches across 27 mammals the maximum parsimony method, related to Figure 1

Paper: PMC8980745 (part 4 of 35)
